Gene lists read by software from the paper's tables and supplementary files (Rummagene). Names were converted to human gene symbols, whatever the organism studied; row order is not kept.

Genes (7): ASNS SLC2A1 SLC8A1 DRD2 USP53 NRXN1 PTCH1
Column: fonc-11-753910.nxml--Gene
Caption: including ASNS, DRD2, NRXN1, PTCH1, SLC2A1, SLC8A1 and USP5 ( Figures 3A, B and **Table 1**)  Mechanical stimulus-related genes and correlated coefficient valueASNSDRD2NRXN1PTCH1SLC2A1SLC8A1USP53

Paper: PMC8526889
